Source: Rummagene, which extracts columns of genes from supplementary tables. Genes are given as human symbols even where the study used another organism, and not in the table's order.

Genes (17): PRR27, ZG16B, CXCL17, DSC2, NHERF1, SERPINB5, DKK4, S100A9, PRSS1, EDN3, PTN, CST5, COL9A3, SFN, CCL28, UQCR10, DEFA3
Column: mmc3.xlsx-Sheet1-Unnamed_2
Caption: Multimedia component 3

Paper: PMC7013139
